Paper: PMC6896263
Gene lists read by software from the paper's tables and supplementary files (Rummagene). Names were converted to human gene symbols, whatever the organism studied; row order is not kept.

Column: 40478_2019_851_MOESM7_ESM.xlsx-Sheet1-Table_S6_-_Genes_correlating_with_CYTOR_in_the_CGGA_cohorts
Caption: CGGA-2 (Pearson > 0.5) revealed 101 genes with high correlation to CYTOR (Additional file **7**)  Additional file 7: Table S6. Genes correlating with CYTOR in the CGGA cohorts
Genes (93): MRC2, PHLDA2, C1orf54, ARHGDIB, EDEM2, COL5A2, HTRA3, RBPMS, LOX, CD248, TRPV2, NOX4, EXOC3L1, CLIC1, TIMP1, ABRACL, PCOLCE, FKBP11, CCL26, GDF15, CHPF2, MYL12A, GNG11, KDELR3, PLOD1, SNRPB, OLFML3, CD40, ZYX, PPP1CA, HSPG2, ITGA5, TNFRSF12A, PPP1R18, NTAN1, SEMA3F, TIPE1, PROCR, GRAP, PTGIR, DNAJB11, IKBIP, RGS3, MYDGF, CDKN3, LRRC32, TMEM255B, S100A11, FOXS1, GPR4, PDLIM1, EMILIN1, ERICH4, OR51E1, PMEPA1, LAMC3, TMED9, MYO1B, PPIB, COXFA4L2, PLEK2, LAMB1, LGALS1, EVA1B, MSMP, MYL6, TMSB10, LTBR, IFNGR2, NECTIN2, IBSP, MYL12B, KDELR2, CNIH4, MAP3K7CL, UACA, P4HB, HEXB, RFLNB, CD151, STC1, ECM1, P3H1, CAVIN3, FCN3, SERPINH1, MAP2K3, CD63, ESM1, TAGLN2, MMP9, PFN1, ENG

Column: 40478_2019_851_MOESM4_ESM.xlsx-Specific_genes-Table_S3_-_Genes_that_correlate_with_specific_open_chromatin_in_lower_grade_glioma
Caption: specific peaks near the promoters of several non-coding RNAs. These included LINC01193, CCT8L2 and MIR**4**  Additional file 4: Table S3. Genes that correlate with specific open chromatin in IDH mutant LGGs
Genes (44): RPS15, LRP1B, NLGN4X, KCNQ5, TBP, ZNF839, JAKMIP2, PHF14, CACNA2D3, LRRTM3, SARM1, RALA, FIGN, APBA3, UBC, SNRK, PHACTR1, SLC24A3, GPC6, CEP97, MFN1, SLITRK1, FBN1, NBDY, GNB4, BEX1, UBQLN1, CTSA, CTC1, GATAD2A, ATL1, EEF2, FMN2, WASF3, XBP1, FAM53C, LRRTM2, ELP1, AGBL5, PFAS, CTNS, GSX1, BMPER, PCDH19

Column: 40478_2019_851_MOESM4_ESM.xlsx-Specific_genes-Unnamed_1
Genes (42): SLC24A3, BMP4, CNKSR2, LRRN1, JAKMIP2, SNX32, TOX, STUM, PHF21B, FOXG1, KCNH8, SCN8A, TMEM181, PHACTR1, KCNIP2, GSX1, ATL1, WASF3, PTPRD, GALNT13, SLITRK1, HECW1, PPM1E, SGCD, BEX1, GFRA1, LRRTM3, ASCL1, GPC6, BRINP3, LRRTM2, NTN1, LHX5, PNMA2, SNTG1, PHF14, CA10, KCNQ5, NXPH1, SCAMP5, ZNF724, FMN2

Column: 40478_2019_851_MOESM4_ESM.xlsx-Specific_genes-Unnamed_2
Genes (45): NRARP, HNRNPUL1, BRD4, LRRC42, PPP3CA, TLE4, MAP7D1, RBPJ, HIVEP2, DCUN1D4, EHD1, SIRT2, SKIDA1, RNF4, SERTAD2, FOS, YPEL3, IGSF8, MIER1, ABTB2, DOLPP1, TUT1, CDC42EP1, NDUFS2, CFAP20, STARD9, OSBPL3, NFIA, MAFB, CFAP97, RNF216, FTH1, MACO1, SMAD3, RNASE4, EGR2, PPP1R14A, OSBPL5, ELF2, PLXND1, PHC2, SCO2, MAPK10, OTOS, ADAMTS4

Column: 40478_2019_851_MOESM4_ESM.xlsx-Specific_genes-Unnamed_3; 40478_2019_851_MOESM4_ESM.xlsx-Top_expressed-Unnamed_3
Genes (38): PHC2, NRARP, PUF60, TRIM62, CABP7, NBPF1, GNAI2, TPTE, GPT, TBC1D14, ERICH1, HSD17B14, SLC12A4, RASA3, ADGRB2, GOLGA6L6, SLC6A12, DIP2C, TLE1, IL9R, GADD45A, SOX21, ROCK1, SH3BP2, SMIM5, D2HGDH, TMEM121, UVSSA, NFATC1, PEX10, JADE1, FAM76A, CCT8L2, LRIG1, POLR2J2, LRRC42, TP53TG3B, PGBD2

Column: 40478_2019_851_MOESM4_ESM.xlsx-Specific_genes-Unnamed_4; 40478_2019_851_MOESM4_ESM.xlsx-Top_expressed-Unnamed_4
Genes (37): DIP2C, FAM76A, ERICH1, GRIK3, GNAI2, PUF60, RASA4B, TMEM121, GPT, SLC25A25, SH3BP2, LRIG1, NFATC1, SOX21, CCT8L2, ROCK1, TLE1, SLC6A12, NBPF1, C1QL1, TP53TG3B, LRRC42, UVSSA, IL9R, HSD17B14, TPTE, ADGRB2, PGBD2, PEX10, POLR2J2, D2HGDH, NRARP, GOLGA6L6, SMIM5, CABP7, GFAP, SLC12A4

Column: 40478_2019_851_MOESM4_ESM.xlsx-Top_expressed-Top_gene_correlated_with_open_chromatin_in_low_grade_glioma
Genes (43): DNAJB5, MIDN, ZBTB4, TNRC18, EEF2K, TNK2, NFIB, ZSWIM6, OSBP, NOTCH1, PTCH1, TOB2, BAD, MEPCE, TUBB2B, POLR2A, GSK3B, SETD3, FBXO31, SOX8, PRRT2, EGR1, TRIM8, FBRS, BTG2, FOXO3, WDR74, RGMB, RUMY1, MYL11, RAP2A, PPP1R14B, PPM1B, HSPA8, PIPOX, ZCCHC24, IER2, FKBP5, MXD1, PSMG4, KDM6B, BCL6, BCAN

Column: 40478_2019_851_MOESM4_ESM.xlsx-Top_expressed-Unnamed_1
Genes (42): PIPOX, FOXG1, NFIB, HEXIM1, POLR2A, NFIX, NOTCH1, GMPPA, ZBTB4, PRRT2, FOXO3, TNK2, ALOXE3, MAP1A, SOX6, GSK3B, FAM222A, HES7, ITSN1, MIDN, PPP1R14B, FBRS, ASIC4, KDM6B, RGMB, TRIM8, PSMG4, OLIG2, POU3F2, TOB2, FBXO31, SETD3, SOX8, PTCH1, PPM1B, MYL11, RAP2A, VCAN, BCAN, TNRC18, BCL6, HSPA8

Column: 40478_2019_851_MOESM4_ESM.xlsx-Top_expressed-Unnamed_2
Genes (41): MEF2D, NR4A3, PPP1R14A, AKT1S1, WDR74, FAM174C, RAD23B, HIVEP2, CDC42EP1, ZBTB5, FOS, FTH1, NRARP, PLXND1, DCUN1D4, EGR2, PGBD2, RBPJ, OTOS, BRD4, ADAMTS4, NFIA, FBRS, SMAD3, TLE4, MAP7D1, RNF4, OSBP, KLF9, EHD1, KDM6B, LRRC42, MIER1, HNRNPUL1, RUMY1, PER1, MAFB, PPP3CA, CROCC, SLC6A12, NDUFS2

Column: 40478_2019_851_MOESM3_ESM.xlsx-Sheet2-Unnamed_1
Caption: factor (TF) binding sites differ, we applied chromVAR to identify highly variable TF motifs [**3**]  Additional file 3: Table S2. chromVAR analysis of snATAC-seq data indicates variability scores for 386 transcription factor motifs
Genes (358): IRF9, SRY, HLF, IRF8, ZBTB7B, RORA, ZIC4, LEF1, REL, POU4F2, MNT, ATF7, LHX9, FOSL2, MAFK, STAT1, CEBPG, BATF3, PITX3, MEIS1, ETV6, ONECUT3, NKX2-8, ETV2, HOXB3, EVX2, PAX7, RXRG, ZNF143, STAT3, CEBPA, RFX4, SRF, SP8, JUN, GSC, HOXD13, FOXA1, MEF2B, VENTX, EMX1, HOXC13, MLXIPL, MEOX2, HNF1A, POU5F1B, MAFF, MYF6, FLI1, CREB3L1, PKNOX1, LMX1A, ZNF263, TFAP2B, HOXC11, NFIL3, ELF1, E2F6, GATA3, ESR1, EGR2, MIXL1, EHF, HES7, EMX2, NOTO, PDX1, CDX2, PAX5, NR4A2, RXRB, YY1, NKX3-2, HOXB2, PAX9, HMBOX1, GLIS2, IRF2, LBX1, CREB3, ISL2, ESR2, TBX2, ELK1, TEAD3, MYBL2, POU3F3, NEUROG2, MEF2C, FOXF2, EBF1, OTX2, SCRT1, RARA, ZBED1, BARHL2, RFX5, E2F3, TBX1, GSX2, GLI2, EVX1, GLIS3, HOXA5, HOXC12, SOX21, ID4, PAX4, LHX2, VSX1, GLIS1, FOXO6, PAX1, SPIB, ZNF410, POU3F2, EGR3, REST, SOX9, PLAG1, MLX, GBX2, CEBPE, INSM1, EGR4, ELF5, NKX6-2, POU1F1, E2F4, DMRT3, ZNF740, BHLHE41, ETS1, UNCX, FOXL1, SP1, SREBF2, MAFG, BHLHE40, ELF3, FOXG1, SCRT2, MSC, HNF1B, TBX21, GMEB2, HOXA10, ZEB1, NFIC, FOXB1, HOXD12, FIGLA, RFX3, SMAD3, KLF16, FOXC2, FOSL1, CDX1, FOXO3, POU4F3, JUNB, RUNX2, PRDM1, SPDEF, JUND, ETV3, TBX4, POU2F1, TBX15, ZIC1, GATA2, NKX2-3, HOXA2, THAP1, NKX6-1, FEV, ONECUT2, TP53, SOX4, JDP2, NR3C1, TBX19, ESX1, NEUROD2, SHOX, SP2, RAX2, TEAD4, PAX3, ZIC3, GBX1, LBX2, MSX2, NFYA, PPARG, PHOX2A, HNF4G, SREBF1, MEOX1, PRRX1, NFATC2, HEY1, EN2, ELK4, TCF4, VAX1, TFAP4, FOXP2, FOXP1, CEBPD, VSX2, ELK3, BARX1, TFCP2, ERF, HINFP, TFAP2A, EN1, HES5, GCM1, GRHL1, KLF5, FOXC1, USF2, CUX1, NFIA, PKNOX2, MYBL1, TFAP2C, RHOXF1, EGR1, GATA5, LMX1B, OLIG1, TFEB, GSX1, HIC2, MAX, NFYB, POU4F1, SNAI2, FOXD1, NFKB2, RFX2, SPI1, ZBTB7A, XBP1, NFKB1, POU3F1, CREB1, BCL6B, FOS, SOX10, VAX2, YY2, TEAD1, MEIS3, HOXD11, FOXP3, LHX6, ALX3, ESRRB, ETV4, RREB1, TBX5, GCM2, NRL, TEF, ATF4, OLIG3, BHLHE22, DUX4, CTCF, ZNF354C, PROP1, ZBTB7C, KLF13, NFATC3, MNX1, PBX1, SP3, ISX, POU3F4, FOXO4, NFIX, TFE3, FOXD2, CUX2, TP63, E2F2, E2F1, IRF7, USF1, MEF2D, ZBTB18, MEF2A, SOX8, TGIF1, TGIF2, MZF1, POU6F1, EOMES, HESX1, HSF2, TP73, OTX1, TBXT, IRF1, ELF4, BHLHE23, NRF1, ONECUT1, TBR1, DBP, E2F8, DUXA, NR3C2, NR2C2, MSX1, CENPB, ZBTB33, ETV5, TBX20, TCF7L2, CLOCK, NHLH1, POU6F2, FOXI1, RELA, CEBPB, KLF14, TFEC, SPIC, TCF3, RAX, RUNX3, HOXC10, SP4, HOXA13, NR2F1, DLX6, BSX, HSF4, NFE2, E2F7, ETV1, MTF1, HOXB13, MEIS2, POU2F2, ERG, HEY2, HSF1, MGA, PROX1, GSC2, FOXH1, OLIG2
